Paper: PMC4344757
Source: Rummagene, which extracts columns of genes from supplementary tables. Genes are given as human symbols even where the study used another organism, and not in the table's order.

Column: 12864_2015_1227_MOESM4_ESM.xlsx-SupplementaryFile4-Gene
Genes (165): ABCA10, ADAM20, AFG3L2, AGAP1, ANAPC1, ANKRD18B, ARF3, ARL14EP, ATP5PB, ATP8A2, AURKA, B3GNT5, BMS1, BNIP3, CA5B, CAP1, CASP4, CBX5, CCDC74B, CCT6A, CIC, CLUH, CP, CPN2, CXADR, CXCR2, CYP2B6, CYP2F1, DNAAF5, DPY19L1, DSTN, DTWD2, EI24, EIF3E, ELOC, ENO1, ERLEC1, FAR2, FCF1, FER, FER1L6, FKBP1B, FTL, GBP1, GCSH, GNAQ, GNRHR, GON4L, GRAMD4, HMGB1, HNRNPA1, HNRNPD, HSPA6, HTATSF1, HTR7, IGSF21, IL9R, IPO5, IST1, KCTD5, KCTD6, KIF27, LCMT1, LRRC37A3, LRRFIP1, MARK2, MCTS1, MIPEP, MPHOSPH8, MRPS31, MSL3, MSTO1, MTMR9, MUC20, NDUFB4, NOC2L, NPM1, NRBF2, OAZ1, OR7E24, PABPC1, PARL, PCDHB10, PDIA3, PDXDC1, PERP, PLEC, PLEKHA8, PPIA, PPP1R2, PRPS1, PSME3IP1, PTS, PVRIG, RAB11FIP1, RAB28, RAB38, RABGEF1, RASSF9, RETSAT, RIOX2, RLIM, RNF181, RP9, RPL12, RPL13A, RPL21, RPL23A, RPL26, RPL29, RPL31, RPL32, RPL36, RPL39, RPL9, RPLP1, RPS11, RPS26, RPS9, RPSA, RRP7A, RSL24D1, SBDS, SH3GL1, SLC25A24, SLC2A4, SMPD4, SMURF2, SNRNP200, SNRPG, SNRPN, STAG3, SUZ12, SYCP3, TACC3, TAF5L, TAF9, TMED10, TMX2, TNRC18, TPM3, TPSAB1, TRIM60, TSPYL6, TTK, TUBA1A, UBE2C, UBE2F, UBQLN4, VDAC1, VIRMA, ZKSCAN8, ZNF184, ZNF3, ZNF300, ZNF347, ZNF37A, ZNF420, ZNF493, ZNF736, ZNF75D, ZNF777, ZNF860, ZSCAN12, ZSCAN31
